Paper: PMC5647025
Source: Rummagene, which extracts columns of genes from supplementary tables. Genes are given as human symbols even where the study used another organism, and not in the table's order.

Column: mmr-16-04-4730.nxml--Gene
Caption: level of the GAPDH gene was used as reference. Primer sequences are listed in **Table I**  Primers used for reverse transcription-quantitative polymerase chain reactionGAPDHCOL2A1ACANADAMTS4MMP13
Genes (5): GAPDH, ADAMTS4, COL2A1, MMP13, ACAN
